Paper: PMC12570790
Source: Rummagene, which extracts columns of genes from supplementary tables. Genes are given as human symbols even where the study used another organism, and not in the table's order.

Column: 41065_2025_588_MOESM2_ESM.xlsx-Sheet1-Name
Genes (1232): IRX1 JPT1 BHMT2 IL25 ZNF440 ORMDL1 PLEKHM2 TRA2A ZDHHC23 YEATS4 H3C8 MEX3C KPNA3 B4GALT6 AP3M2 QTRT2 MBTPS2 RHD GALNT14 CPAP BLOC1S2 EBP NPC2 TMEM243 CTPS2 TCTN2 PLAC1 ATP11A SDHAF4 UBL5 CUL7 AKTIP SDHD EXOSC8 OR14A16 ZBED4 LHPP CBX1 UBE2W SECTM1 VDAC1 RAB30 TNFRSF17 H1-5 SCRN2 IL5RA OR8K5 ZNF438 OGFOD2 SDCCAG8 ORC2 KRT84 ST7L RIC8B FOLH1 MOS TRAM2 CLDN1 CIB1 OR7G3 BBS4 VMO1 MDH2 UAP1 ORMDL3 OAS3 ACTR6 HIGD2B TRMT10A ZFC3H1 MAF CDCA3 KLHL13 RFC3 NMNAT3 SUGP1 RAI14 TULP2 TRIAP1 REEP2 NAT9 ABI2 PER3 GPR25 HLA-DQB1 SNRNP25 IPO9 SLC2A4 BPIFA3 NKRF NACA2 EEF2KMT TGOLN2 OPN4 MYT1L NOC3L L2HGDH BRAF AP1S2 PPP1R3C PRKRA KIF13B GRP TRPC7 LEFTY1 CR1 UGT1A1 MBD1 ADORA2A SFI1 PSPC1 ZNF174 MMAA CPLX1 PRRT2 PFKFB2 KLHL32 SPATS2 SMAD9 SFMBT1 RGSL1 CTBS TRIT1 SCP2 SLC12A3 NDC80 RPS28 ORC1 ZNF32 STARD8 C6orf141 PFN4 H2BW1 NBR1 TMEM256 ROCK2 PRSS36 LCLAT1 P2RY13 PI15 NOTCH2NLA IFNGR1 RPL23A RRP9 UBA5 SRR PPP2R1B C16orf54 RAD17 BCL6B NCAPG2 DNAH14 CYP26C1 EDN2 FAM53A CHORDC1 PSME3 PDS5B AFF1 CEP83 CCT6A USP51 DROSHA CRK INTS6L HNRNPUL1 CHCT1 AKAP1 ZNF559 MERTK CD2AP MRPS6 CAMSAP2 HSPE1 MKKS UBXN7 USP6NL ANXA10 PLEKHO1 ACO2 UQCRC2 OR56A4 BRINP2 ZNF831 LDHB SERPINA1 CCDC28B FAM90A1 PTK2B WDR47 VWA8 CAMKV LRRC25 BMP5 RFC2 SF3B1 ANKRD27 MEST NRXN1 NF2 INSL3 BTNL8 ZMAT2 GOPC SCN3A GRPEL2 RTCA NDUFAB1 POLR3K PIP4P1 NANS MGAT4C ERN2 UBALD1 EDRF1 GNAI1 LSMEM2 PLEKHH1 NCOA4 CLEC12A UGDH HOXB4 INS SLC19A1 KIZ DCLK3 ALG5 SPRR4 PPP4R1 CHRNA10 TIGIT SLC12A9 ZNF615 EIF4E3 MAK16 LYPLA1 BRCA2 ADAM9 SYNJ1 DPYSL5 ETS2 YWHAG JAK3 HAT1 SYNGR4 VGLL1 KLK3 GPR27 ANKRD28 LAYN MIEN1 P2RX3 NUDCD2 NUDT4B KRABD4 PNPT1 ETNK1 DOT1L KIAA1586 PDCD4 PGBD1 ADCY3 DCPH1 TMEM86A TP53I3 RBBP8 PIM1 MANBA CARD14 KLHL40 LDOC1 RMDN3 FERMT1 IGFL1 FBXL5 CAPN6 TM9SF2 ATP5F1E VCF1 UTS2 C7 CNOT6 GMCL2 GSTA5 UHRF2 LGR5 SEC24B GOLGB1 PRH2 MAGI2 SRSF1 PIEZO2 ATG4A CORT TOP2B ZNF12 LBR GADD45GIP1 S100A14 ARX CHRM2 BMP15 UBE2NL STAM2 OTULINL TIMM8A H3-4 HMOX2 STIM1 WDR75 BCL2L15 MCTS1 SDC4 OR4D10 HPSE2 DNAI2 TNFRSF13B IBTK DMAP1 SART1 SNAPC3 GABRP TGFB2 YAE1 CGB7 TMEM17 RESP18 OGFRL1 TRMT10C KCMF1 SLX4IP BORCS5 TTLL12 NDUFB10 PDE6C PPIAL4A ZNF608 EIF3K EXOC5 PCTP PRELID3B ZNF609 NUCB2 TOE1 TYRP1 CD300LB ARL15 WDR97 SLF1 CDC23 NDUFB9 CDH17 CLDN3 USF1 HSF2 LIPJ KRTAP1-3 PKIB THBD TRIP12 ARL14 TCERG1 SLC6A2 HOXC4 OR2C1 RBBP6 SERPINB11 TFF2 TRNT1 OR10V1 DAZAP2 AGAP1 DNAJC8 UBA2 NOVA2 ZNF195 ZNF165 PLCH1 ZCCHC24 C1orf167 TRO ESRRB NSUN5 FSCB ERCC2 SLC11A1 SYNGR3 PEA15 C9orf85 USP25 PPP1CC MTMR6 SMNDC1 NPPA TRIM43 DNAAF4 GPR139 TMEM268 EHD3 TAX1BP1 HSDL2 MGA SSTR1 CHIC2 CELSR1 L3MBTL2 CEP85L MAPK15 ZNF76 SLC22A6 IQSEC3 RAB2B PRIM2 PSMC5 PANX2 FAM217A TIMM17A RPL29 LPAR6 ANAPC5 PGBD2 PIN1 HPDL AAK1 TUBB4A WDR41 IMPACT CA6 TMEM89 CLTC ZNF121 ADISSP STUM SLC5A1 HYI MYRIP DCTN4 CLN5 INTS13 GCNT3 NUP58 TCOF1 PKMYT1 CARMIL3 DDX27 SHROOM2 WDR5B FOXI1 TNP1 ARF5 PYCR3 NMRK2 OR6N2 C1orf54 DMRTB1 ZFP90 CD46 KIAA1210 PON3 PPP3CB SPRY2 NLRP3 ACAD10 RBBP7 RGS13 RAB8B PPP2CB PPM1E SYT8 FOXS1 GANAB MSH6 SLC16A3 HMGCL NACC1 MTM1 ARHGAP45 YPEL5 ACOT7 NTS NPIPA1 SNCA ACY3 GSKIP SOX30 FH CEACAM16 OR5AR1 GGA3 SETD6 OSGEPL1 DSG3 VNN2 SNRPD1 C1QL2 PHB2 SERPINA6 OR4K15 VEZF1 MTCL1 WDR53 OR1M1 GDI2 EEA1 NHP2 GCNT4 TEKT4 SPINK7 VHL BRDT ENPEP FER RNF138 ZNF700 TBXAS1 BTG4 OR2M4 CMTM3 C2CD2L GRAMD1C MRPS35 LAT2 CD99L2 MRPL4 BAIAP2L1 MSR1 TMEM68 KAT2B CCDC77 DCAF13 KBTBD6 PCDHAC1 SMC6 INPP1 CEACAM7 ZNF233 RPS15 TINF2 KCNJ9 GTF3C3 CMTM1 PILRA TXLNG BTAF1 MLLT3 FXR2 TFPI2 CD320 AXDND1 OR5H2 IMPDH2 MYL7 CCDC34 HNRNPA3 TFAP4 GOLGA7 TRAPPC8 ZDHHC6 XIRP1 ANKH CRISP2 NDUFS1 PFDN4 TMC5 SPINT2 RPS6KA3 OR6C65 PGM1 SLC9A4 CHCHD7 NFS1 POLR3E NKX2-1 TIMM10B OLIG2 NEDD4L GOLT1B ARL13B GP1BA SPTBN5 FGB LARS1 PGAM2 SLC1A1 FRY TRAP1 BZW1 RAD23A CASK TMBIM4 DNAJC1 PEX19 UBE2R2 HERC3 METTL2B MTFR1L MATR3 THOC3 CPSF6 KCNK13 CEP135 FYB2 PEX1 LIN7C AP3S2 GALR2 FRMD4B PCED1A TIAL1 PNN CKLF PREPL DISP1 RPL37A TGM5 TPRG1L OR6M1 STK33 GTPBP8 SS18 ERP29 HEXD TSACC FAIM PM20D2 BEST3 DEXI NEFM CHTF18 NUDT19 GPATCH8 KRT86 CNTRL FRZB KRTAP9-3 CENPM CD302 MTDH ZNF91 PHOSPHO2 PCGF5 ZNF106 ECE2 MPG KIFBP KCNQ5 EXOSC3 REV3L MYC NECAP2 INSM2 C10orf88 SNX6 LINGO4 MAPDA KCNK7 CAST SART3 STUB1 MYF5 CSTF1 SLC40A1 DUSP7 UBE4A RRAGC CXCL16 CADPS2 GPC3 MSH2 ENOSF1 DIO1 ADAMTS5 DNAJC10 ADGRG7 SULT1C2 GPR61 USP46 SYDE1 GAGE1 FCGR2B LIN28B MMRN2 NPFFR1 GPR108 ZFP42 PCDHGC4 GNB3 CCDC102B ABCC4 GGN ZNF558 BAD MCM3AP NUDT5 NSD1 CPE NSUN6 ZDHHC13 CHRNA6 PPIP5K2 VEGFD C19orf12 RIOX2 OR52K2 ZNF180 FAHD1 SOAT2 SLC23A1 ALPK3 NFX1 IMPA1 OR51T1 ELOF1 STRAP EFHB ZNF124 ANXA5 ADCK2 GLIS3 GUF1 MIX23 CISD1 SF1 CHD1 MTREX SFPQ TENM1 IQCH MIPEP NUDCD1 MATN1 YIPF2 KPNA2 CC2D1A ZNF263 CEBPZ SCARB2 TLL1 COMMD6 PAQR7 DNAH7 SLC25A13 ALOX5AP PPM1D CTNNBIP1 PPEF2 ZIC5 GPD2 SMARCC1 BRK1 ITGB3 DNM1L WDR3 DQX1 ATP6V1E1 TCHH PTCHD3 TERT MARK2 MCM10 OTOR PLCB1 MIPOL1 SNX3 SH3BP5 KCNA4 TCEANC2 NAB1 C6 WDR4 PACS1 GFAP CYP51A1 DNAJC17 CLCN4 APOA4 SP6 KRT35 RBM34 CTSH PRKCA GCN1 PAGE1 RALBP1 PNMA5 POP4 FEM1B EXD1 GNG12 GSPT1 IGFBPL1 SCAF8 ASIC4 PDILT MTRR KCNA6 ADRA2A RBP2 PAQR9 NAIP VENTX RBX1 THAP7 CCBE1 BCO2 MAK METTL15 EEF1E1 TRIM5 RAPGEF1 DUSP9 RPUSD1 KALRN ACKR5 PAEP FBXO15 WFDC8 HAUS4 EGF TGFBR1 NOP56 SLC1A5 TIMM8B CDC73 EIF2B3 IER3 SYT9 PTGFRN CLTCL1 RPN2 APCS MRPL38 BRD4 NGRN ZNF557 OR10G4 ABHD2 LENG9 TMEM167B SMURF2 ATF2 RAET1L GAL3ST3 GNPDA1 GTPBP4 ANGEL2 SEH1L MTRES1 KRT5 ADAM8 HSPH1 KBTBD7 PHF23 PLEKHA2 EPCAM ADAM28 GRM6 DDX4 CDC37 RAB20 ZNF561 RSAD1 SEC23B PCDHB16 PQBP1 LDHAL6A SLC7A1 IMMT ZNF669 ELOVL5 TMEM263 HSPD1 EIF3C HIBCH CAPN15 PROSER1 INTS7 TPD52L2 MCF2 OR4D11 AVEN DEFA5 DPPA4 CELA3B FAM81A SLC33A1 HGD NSMF RPP38 CCT7 GRM2 DENR BHLHE40 RECQL STX16 PLEKHF1 MRTFB BAG2 RO60 ZBTB22 ECI1 FAXC LHX6 ZWILCH KIR2DS1 INTS8 KHDRBS1 BET1 HSPB1 PDCD11 CDC42EP1 SLC5A3 DLG5 ADPGK SFTPA2 GPC5 CEACAM5 POMP BLOC1S6 AKT1S1 MEGF9 CHMP4C COMT NPTN ERVW-1 RAB27A USP2 NR4A2 DNAAF6 TAF4B PDZRN3 ATP2C1 KLRF1 HACE1 ERO1B RAET1E UBE2L3 PGLYRP3 HIVEP2 PARP6 SRARP RELN MBNL1 SUMO2 KCNJ10 POLR3F NTHL1 CEP15 MAPK1 RRN3 ERGIC2 TMEM88 RFX6 MCC PGAM4 KIR3DL1 FRG1 REG4 STAG1 NNT EPN1 RARS1 SP1 EPB41 KCNK1 GTF3C6 TFPT TCEAL4 RIMS4 RNF11 KLF11 SATL1 TECPR2 IFT52 SLCO5A1 SLC25A20 SAGE1 YIPF3 TRAPPC10 ANKRD13B TEAD4 NCOA3 TAAR2 SLC22A14 ZNF555 NKX2-3 DSC1 SELPLG NAALADL2 EFR3B ALAD ENTREP3 HMGN5 SUMF1 PIANP ACADSB LSM14B SFXN1 EIF3A SEC24D WASHC2C FLOT2 FBXW10 LRRC20 PMS1 SGPP1 HNRNPH3 ZMYM4 UQCC1 VN1R2 ELSPBP1 ZNF248 TCHP NTF4 COMMD10 LCN9 NID2 EFCAB12 MED26 ARL5B LUZP2 MAP2K7 RPLP1 CCDC186 MTX3 CALHM4 CYP27A1 CYP2C8 CCT8 ANKLE1 CACUL1 FES TMCO5A SLC4A5 UBE2O GPN1 MICU2 SRSF2 RPRM PUDP XRCC6 USP44 ZNF41 ZSCAN29 PHF3 RAP1B ZNF324 PDSS1 GNL2 NUP35 KEAP1 CXCR4 AMFR APOL6 BARX2 MTHFD2 ZNF446 OR12D2 CARS1 PCNA PLCL2 SOWAHC LY9 PPP1R3B LRRC59 ANGPT1 PLCB3 ESAM CLEC5A NAA10 LYZ FFAR4 ADAM30 DTD2 ITGB3BP ACSS2 FGF14 CAPN14 MRPL51 MED1 ZNF211 PLA2G6 USP14 WWTR1 SEPHS1 HEY1 CNN3 UBXN4 MEOX2 TFEC SLC45A4 MICAL2 VRK2 RPL27A RSF1 LNX2 NCK1 DGCR2 ARV1 PARPBP PHF5A LGR4 MPP7 HNRNPA2B1 C1orf50 TRMT1 GLRX2 ZCCHC17 NDUFAF5 ARHGAP8 ZNF648 FBXW9 PARD3 EPHA7 C10orf67 SULT1A1 SEMA3C MYL6 FOXO3 RAB3C HMGN3 DPEP2 SPART TAF5 FZD1 DMXL2 MCAM ALOX15 ARHGEF10L CKMT1B FARSA PCDHGA8 LRRC1 BEX4 CBX5 DEFB136 MYO1B NDUFS2 CDKL1 RPL7A ZC3H8 LYVE1 SHISA4 ERBB4 NOTCH2 BBS10 PWP2 PLD3 ABRACL SCRN1 RPL10A ZNF155 ID4 CSTF3 CPNE6 RNASE3 SAV1 SUB1 MED29 PLAUR COL21A1 ADAM18 SLC19A2 CKMT1A ULBP2 ACSM2A SERTAD1 ZC3H13 EBF1 OR4B1 MRGPRD MRPS7 SYT6 OR51S1 POPDC1 RNF139 CTAG1B CYP4F2 ESR2 TSLIG3A TKTL1 OR51E2 UFM1 PTGS1 OR51V1 U2AF1 SERTAD3 FCRL5 YARS2 PPM1M EI24 GJB6 TCEAL3 ERG BRIP1 DLX2 ZNF451 POLB USP6 OR10S1 DDX39A LRRN2 GP6 ADH6 OR52I1 NIF3L1 FSTL5 ARMC5 SMG8 CAPN9 DDX49 LCA5 MYBPC3 PLCB4 VPS13C BACE1 KRT6B DLAT SLC16A1 WAC PRAC1 NADSYN1 POU6F1 NIPAL3 ABCC9 CREB5 SERPIND1 ZIK1 HSPA4 PABPC3 MARS2 CA8
